Gene lists read by software from the paper's tables and supplementary files (Rummagene). Names were converted to human gene symbols, whatever the organism studied; row order is not kept.

Genes (58): ATP2A1 ATP2A2 ATP2A3 ATP2B1 ATP2B2 ATP2B3 ATP2B4 ATP2C1 ATP2C2 CACNA1A CACNA1B CACNA1C CACNA1D CACNA1E CACNA1F CACNA1G CACNA1H CACNA1I CACNA1S ITPR1 ITPR2 ITPR3 MCOLN1 MCOLN2 MCOLN3 ORAI1 ORAI2 ORAI3 PKD2 PKD2L1 PKD2L2 RYR1 RYR2 RYR3 SLC8A1 SLC8A2 SLC8A3 STIM1 STIM2 TRPA1 TRPC1 TRPC3 TRPC4 TRPC5 TRPC6 TRPC7 TRPM1 TRPM2 TRPM3 TRPM6 TRPM7 TRPM8 TRPV1 TRPV2 TRPV3 TRPV4 TRPV5 TRPV6
Column: Table6.XLSX-Sheet1-Unnamed_1
Caption: Click here for additional data file

Paper: PMC9795407
